Paper: PMC8261504 (part 123 of 183)
Source: Rummagene, which extracts columns of genes from supplementary tables. Genes are given as human symbols even where the study used another organism, and not in the table's order.

Column: ADVS-8-2101458-s006.xlsx-S_Table_8_1_TCGA-Unnamed_117
Caption: Supporting Table 8.1  Click here for additional data file
Genes (978): ABCB6, ABCB7, ABCF2, ABCF3, ABHD2, ABTB2, ACAA2, ACBD6, ACE, ACER1, ACKR3, ACOT11, ACOT7, ACOXL, ACSL3, ACTN1, ACTN4, ADAMDEC1, ADD3, ADGRG1, ADORA2A, ADRA1B, AGBL3, AGPAT5, AIFM2, AKR1A1, ALPL, ALS2, ANO1, ANXA10, ANXA3, ANXA4, AP1S2, APC2, APCS, APLP2, ARFGAP1, ARG2, ARHGAP12, ARHGAP21, ARHGAP27, ARHGEF3, ARID1A, ARID5B, ARL3, ARL4A, ARL6IP1, ARL6IP5, ARMC3, ARMC8, ARMC9, ASB9, ASPN, ATF7IP2, ATG5, ATP11A, ATP5F1C, ATP6V0D1, ATP6V1B2, ATP6V1E2, ATXN1, AURKA, AUTS2, AVP, AZIN1, B3GNT7, BACE1, BCAT1, BCL2A1, BCL7A, BEST2, BET1, BHLHE40, BIK, BIRC5, BLCAP, BLOC1S1, BMP7, BRD1, BRIP1, BTG3, BTN3A2, BTNL9, C16orf54, C1QL1, C5, CA3, CALCR, CALM3, CALML4, CALML5, CALML6, CAMK2A, CAMP, CANT1, CAP1, CARD10, CARHSP1, CARNMT1, CASP1, CCDC25, CCDC28A, CCDC74B, CCL11, CCL2, CCL23, CCL4L2, CCNA1, CCNA2, CCND1, CCNG2, CCNH, CCNYL1, CD1E, CD40LG, CD53, CD58, CD6, CDC23, CDC26, CDC45, CDC6, CDH11, CDH4, CDK1, CDK13, CDK14, CDK18, CDK2, CDR2, CDS2, CEBPB, CEBPZ, CENPA, CENPF, CENPM, CEP76, CERK, CFAP410, CHD9, CHI3L1, CHIC1, CHMP1A, CHORDC1, CHRNA9, CHST2, CHST3, CILK1, CITED2, CLDN1, CLDN19, CLDN7, CLEC4A, CLN8, CLSPN, CNKSR1, COBL, COL11A1, COL3A1, COL4A1, COL4A2, COL5A1, COL7A1, COPS7B, COQ8A, COQ8B, CPE, CPNE2, CREB3L4, CRHR1, CRK, CRLF1, CSE1L, CSF1, CSF3, CST3, CST6, CSTA, CTCF, CTDP1, CTDSPL, CTNNA1, CTSL, CTSO, CUL5, CXADR, CXCL14, CXCL8, CXCL9, CXCR4, CXXC5, CYB561D1, CYCS, CYP4A22, DAB2, DAPP1, DAZAP2, DCBLD2, DCTD, DCXR, DDR2, DEDD, DHFR, DHX29, DISC1, DLGAP3, DLL1, DLX2, DNAI2, DNAI3, DNAJA1, DNAJC10, DNER, DOC2A, DOCK4, DPY19L4, DPYS, DPYSL3, DTYMK, DUSP6, DUT, DVL1, DYNC1I2, DYNLL1, DYRK2, E2F1, EBF4, ECHS1, ECRG4, EDIL3, EDN2, EDNRB, EEF1D, EFHD2, EFS, EGF, EGFR, EGR3, EHD2, EID1, EIF3K, EIF4EBP2, EIF5B, ELF3, ELF4, ELK3, ELL2, ELMO3, ELOC, EMC1, EMP3, EP300, EPB41L4A, EPS8, ERCC1, ERGIC2, ERRFI1, ESPL1, ESR1, ESRP2, EXT1, F2RL3, FAM110B, FAM162A, FAM20B, FANCL, FAS, FASLG, FASN, FBXO25, FBXO3, FBXW5, FCER1G, FCHSD2, FFAR2, FGFBP3, FGFR2, FGFR3, FHL1, FKBP4, FLI1, FLVCR1, FMR1, FN1, FNIP2, FOLR1, FOXS1, FRMD4A, FSCN1, FSTL1, FTL, FUT4, FXN, FXR2, FXYD3, FYN, GADD45B, GALK1, GALNT15, GALNT3, GAP43, GART, GDF15, GDF5, GFRA1, GIMAP6, GIMAP7, GINS2, GJA5, GK, GLI1, GLIPR1, GLUD1, GMPS, GNAI1, GNPDA2, GNRH1, GOLGB1, GON4L, GPD2, GPM6B, GPR15LG, GPR160, GPR55, GPR84, GPRC5A, GPX3, GRB10, GREB1, GRIA2, GSR, GSTA2, GSTM4, GSTO1, GSX1, GSX2, GTF2H4, GTSF1L, GYPC, H2AC13, H2AC8, H2BC12, H3C13, H3C2, H4C12, H4C3, H6PD, HADH, HASPIN, HAUS5, HAUS6, HBEGF, HBP1, HDC, HDGFL3, HEBP1, HELLS, HERPUD1, HIPK1, HLA-A, HLA-DMA, HLA-DQA1, HMOX1, HOMER3, HOXA2, HOXA7, HOXB6, HPCAL1, HRAS, HRH2, HRK, HSPA2, HSPA4L, HSPA6, HSPB3, HSPB8, HSPD1, HTR1B, HTR2B, ID4, IDH3B, IFI16, IFI27, IFI35, IFIT1, IFIT5, IFNGR2, IFT20, IFT46, IGDCC4, IGF2, IGF2R, IGFBP6, IL12RB1, IL18, IL18BP, IL18RAP, IL1RN, IL5, ILF3, IMP4, INTS13, INTS6, IPO7, IQGAP2, IQSEC2, IRAK2, IRS2, ISCA1, ISCA2, ISLR, ITGA2B, ITGAV, ITGB2, ITGB3BP, ITK, JAK2, JPH1, KCND1, KCNH1, KCNJ10, KCNJ16, KCNN1, KCNN4, KDELR3, KDM1A, KDM4B, KHK, KIAA0232, KIF11, KIF15, KIF18B, KIF20B, KIF3C, KIF5B, KIF5C, KIFC3, KISS1, KITLG, KLF6, KLHL14, KLHL2, KLHL24, KLK14, KNG1, KNTC1, KRT16, KRT17, KSR1, LAMA2, LAPTM5, LASP1, LCTL, LDHC, LGALS3, LGALS8, LGI3, LHFPL6, LIFR, LIMA1, LMAN2L, LMTK1, LMTK3, LNX2, LOX, LPAR1, LRFN3, LSP1, LTO1, LY75, LY86, LYG1, LYL1, MAB21L2, MAF, MAGEB1, MAGED2, MAML1, MANF, MAOB, MAP2K3, MAP4, MAP4K1, MAPK13, MAPK3, MAPK8IP3, MAPRE3, MARK2, MARVELD1, MASP2, MATCAP2, MAVS, MBL2, MCM10, MCM3, MCM7, MED18, MED19, MELK, MEPCE, MEPE, MFSD2A, MGLL, MIS18A, MIS18BP1, MMEL1, MMP1, MMP7, MPDZ, MPEG1, MPPED2, MRE11, MRPL12, MRPL19, MRPL40, MRPL58, MRPS14, MRPS25, MS4A1, MSH6, MST1, MT-ND4, MT1A, MT1B, MT1M, MTARC1, MTMR9, MTUS1, MVP, MYBPC3, MYCT1, MYF5, MYH8, N4BP2, NAA38, NAB1, NAPA, NAT1, NAV1, NAV2, NCKAP1L, NCOA7, NCSTN, NDUFA11, NEDD4L, NEIL3, NEK2, NEK9, NELFE, NENF, NET1, NF1, NFE2L1, NFKB1, NHERF2, NIBAN2, NIPAL1, NKRF, NKX3-2, NMB, NMU, NNAT, NOAZFP, NOL6, NOLC1, NPW, NR1H3, NR4A2, NR5A2, NR6A1, NRAS, NRK, NRP2, NSD2, NSG1, NSUN3, NTRK1, NUP54, NUP58, NUTF2, OAS2, OAT, OAZ1, ODF1, OGT, OLFML3, ONECUT2, OR11H6, OR2B11, OR2T4, OR6C3, OSBPL10, OSBPL7, OSR1, OST4, OTC, OTUD1, PAF1, PAICS, PALLD, PARD6G, PBK, PBX1, PCDH17, PCDH7, PCDHB11, PCDHGC3, PCK2, PCNA, PCOLCE, PDGFA, PDIA6, PDK1, PDK4, PDLIM3, PDPK1, PDXDC1, PDZD8, PDZK1IP1, PER1, PEX3, PGAP4, PGK1, PGLYRP1, PGM2, PHF13, PI4KA, PIERCE1, PIGH, PIK3IP1, PIK3R2, PITPNA, PKIB, PKN1, PKP1, PLA2G2D, PLA2G4C, PLA2G5, PLAGL2, PLCB1, PLCD1, PLD6, PLEK, PLPP5, PLSCR1, PLSCR2, PLTP, PLXNB1, PMEPA1, PMFBP1, PMPCB, PNMA2, PNMT, PNN, POLRMT, POU2F1, PPARG, PPP1CC, PPP1R16B, PPP1R3F, PPP1R9A, PRC1, PRKAA1, PRKACB, PRKCA, PRKCI, PRKCZ, PRSS8, PSMB2, PSMB4, PSMB7, PSMB8, PSMC5, PSMD1, PSMD13, PSMD6, PSMD9, PSRC1, PTBP2, PTDSS1, PTGR1, PTGS1, PTK2, PTMA, PTPN22, PTPRN, PTTG1, RAB11FIP5, RAB27A, RAF1, RALGPS1, RAP1B, RAPGEF3, RARB, RARS1, RARS2, RASA1, RBL1, RBM14, RCN2, RDH16, RET, RETREG1, RFLNB, RGCC, RGS10, RGS16, RHOB, RIGI, RIMS3, RNASE4, RNF152, RNF213, RNF38, RNF41, RNF44, RPA3, RPL15, RPL23A, RPS20, RPS27, RPS3A, RPS4Y1, RRAGD, RRM2, RRP1B, RRP8, RTBDN, RTEL1, RTN3, RTN4, RXFP1, S100A11, S100A16, S1PR4, SALL1, SAP30L, SAT1, SC5D, SCARF2, SCD5, SCG5, SCGB2A1, SCHIP1, SCO2, SCRG1, SDC2, SDHD, SEC13, SEC24A, SEL1L, SELENBP1, SELENOI, SEMA3B, SEMA5A, SEMA5B, SERINC3, SERPINB2, SERPINB4, SERPINE1, SERPINF1, SET, SF3B5, SF3B6, SFRP1, SGMS1, SGSM3, SH3GL3, SH3KBP1, SH3YL1, SHOX2, SIVA1, SKA2, SKP2, SLC12A1, SLC13A2, SLC15A2, SLC1A4, SLC1A5, SLC22A15, SLC25A36, SLC30A4, SLC35D2, SLC38A9, SLC41A2, SLC4A4, SLC51A, SLC60A1, SLCO4A1, SLU7, SMAD9, SMARCE1, SMC1A, SMC3, SMIM12, SMPD4, SNAP47, SNCA, SNRNP70, SNTG1, SNX10, SNX21, SNX29, SNX6, SNX8, SOX6, SOX9, SPAM1, SPC24, SPEN, SPINK2, SPOCK1, SPP1, SPR, SPTAN1, SPTLC1, SQSTM1, SRFBP1, SRGAP3, SRR, SRRM2, SRSF2, SS18L2, SST, SSX2IP, ST6GALNAC5, ST8SIA1, STAT3, STAU1, STEAP3, STIMATE, STK39, STMN1, STOM, STX1A, STX2, STX6, STXBP6, SUCO, SUGP1, SUMF1, SUSD4, SUSD6, SYK, SYNE3, SYNM, SYT13, TADA2A, TAF7L, TARDBP, TAS2R14, TBC1D13, TBC1D7, TBX6, TCEAL1, TCF12, TCF3, TCF4, TCF7L2, TCP11L2, TDRD12, TEF, TFAP2C, TFRC, TGOLN2, TGS1, THBS1, THSD1, TIAM1, TICAM2, TIMM17A, TIMM9, TMC4, TMED10, TMED6, TMEM176B, TMEM201, TMEM230, TMEM248, TMPRSS4, TMTC3, TNC, TNFRSF18, TNFRSF1B, TNFRSF6B, TNFRSF9, TNFSF13B, TNNT3, TOM1L2, TOP3A, TP73, TPD52L1, TPM4, TPP1, TPR, TRAF6, TRAFD1, TRAM2, TRIM5, TRIP13, TRIR, TROAP, TSC2, TSHR, TSHZ2, TTC39C, TTF2, TTYH1, TUBA1A, TUBA1C, TUBB4B, TUBB6, TUBG2, UBA52, UBA6, UBE2C, UBE2D1, UBE2N, UBFD1, UCP2, UFM1, UGDH, UGT1A4, ULBP1, UNC13D, UPF3B, USP4, UST, UTP11, UTS2B, VAT1L, VAV1, VAV3, VMA21, VNN1, VPS11, VPS54, VSIG8, WDCP, WDR89, WFDC2, WIPF2, WNT7B, WWP1, XBP1, XPA, XPC, XPO1, ZBP1, ZEB2, ZFAND3, ZFPM1, ZFTRAF1, ZG16, ZIC2, ZMYM4, ZMYND19, ZNF185, ZNF207, ZNF217, ZNF300, ZNF302, ZNF326, ZNF367, ZNF45, ZNF532, ZNF567, ZNF580, ZNF672, ZNF7, ZNF853, ZNF93, ZNF98, ZNFX1, ZNHIT3, ZNHIT6, ZPBP2, ZSWIM3

Column: ADVS-8-2101458-s006.xlsx-S_Table_8_1_TCGA-Unnamed_118
Caption: Supporting Table 8.1  Click here for additional data file
Genes (958): A1BG, ABCA1, ABCA2, ABCA8, ABHD14A, ABHD5, ABI2, ABL1, ACACA, ACACB, ACADVL, ACAT2, ACKR5, ACP1, ACTN1, ACTN2, ACVR1B, ADARB1, ADARB2, ADCK2, ADCY1, ADCY10, ADCYAP1, AFAP1L1, AFP, AGR2, AGTPBP1, AHNAK2, AKAP12, AKAP13, AKIRIN2, AKR1B10, AKR1C3, ALAD, ALDH1A3, ALDH3A2, ALDH6A1, AMZ1, ANAPC13, ANGPTL1, ANKRD55, ANLN, ANXA3, AP2M1, APH1A, APLNR, APLP1, APOBEC3B, APOM, APTX, AREG, ARHGAP15, ARHGEF6, ARL4C, ARL8B, ASS1, ASXL1, ATAD5, ATF2, ATP2A2, ATP2B1, ATP6V0A1, AURKA, AURKB, AZIN1, B3GNT3, B4GALT1, BAG3, BAK1, BBLN, BBOF1, BCL2L2, BCL3, BEX1, BIK, BLCAP, BLOC1S1, BLOC1S6, BLVRA, BMAL1, BMP4, BMP7, BNIP2, BNIP3L, BRCA1, BRF1, BST2, BTNL3, BTRC, BUB3, BUD31, C1orf116, C3orf52, C8G, CA2, CA3, CA9, CABCOCO1, CABLES1, CACNA2D2, CACNB2, CADM1, CALCOCO1, CAMK4, CARD19, CARD6, CARNMT1, CAV2, CAVIN1, CAVIN4, CCDC107, CCDC51, CCDC57, CCL20, CCL4, CCL5, CCNB1, CCNE2, CCNG2, CCNH, CCR1, CCT4, CCT7, CD14, CD2, CD48, CD55, CD6, CD93, CDC20, CDC42, CDC42EP4, CDC6, CDCA8, CDH2, CDK1, CDK14, CDK16, CDK18, CENPN, CENPU, CERCAM, CERKL, CFHR2, CFLAR, CFP, CHAD, CHCHD10, CHCHD5, CHIT1, CHMP6, CHPT1, CHST3, CIZ1, CKAP4, CLDN10, CLDN14, CLDND1, CLEC14A, CLIC3, CLIP1, CLK4, CLN3, CLU, CMTM6, CNIH2, CNIH4, CNPY3, COL1A1, COL3A1, COPZ2, COX16, CPD, CPEB1, CPEB4, CPED1, CRADD, CREBRF, CRIM1, CRIP1, CRIPTO, CRLF1, CRYAB, CSDE1, CSF1, CSTF2, CTAG2, CTBP1, CTCF, CTSA, CTSH, CTSV, CUL1, CUTA, CXADR, CXCL1, CXCL13, CXCL2, CXCL8, CXCL9, CXCR2, CYB5A, CYBA, CYP1B1, CYP26B1, CYP2J2, CYP3A7, CYTIP, DACH1, DAPK3, DBP, DCAF13, DCBLD2, DCC, DCLRE1C, DCUN1D5, DDIT3, DDT, DDX4, DEFB104A, DEFB126, DEPP1, DGAT1, DGAT2, DHPS, DKK1, DMC1, DMRT3, DNAJB6, DNAJB9, DNAJC5, DPP8, DPT, DSG1, DTL, DUS1L, DUSP4, DYNC1LI2, DYRK4, ECHS1, EEF1A2, EEF1G, EFR3A, EGR1, EGR2, EHD1, EHD4, EIF1, EIF3J, EIF4A3, EIF4EBP1, ELK1, ELL3, ELOA, ELOB, ELOVL2, ELP5, EMCN, ENC1, ENO3, ENPEP, EP400, EPB41L2, EPHA3, EPM2A, EPN3, EPS15, ERF, ESCO2, ESF1, ETS1, EYA2, EZH2, EZR, F12, F2RL1, FABP3, FABP5, FAH, FAM161A, FAM162A, FAM20C, FAM43A, FBN1, FBXO44, FBXO46, FBXO8, FCGR2B, FDFT1, FEN1, FES, FGA, FGF1, FGF14, FGF9, FGFR4, FHOD3, FJX1, FKBP10, FLT1, FMO5, FOS, FOSB, FOSL1, FOXB1, FOXE1, FOXM1, FOXN3, FRAT2, FUT6, FUT8, FXYD1, G6PC1, GABARAP, GABRB1, GALC, GALNT10, GALNT3, GALR1, GATA6, GCFC2, GCN1, GGA2, GHR, GLA, GLO1, GLP1R, GLRX2, GLUL, GLYR1, GNAI1, GOLGA5, GOLM1, GPC1, GPM6B, GPR143, GPR17, GPR179, GPR39, GRB10, GRB2, GRIA3, GRIN2C, GRK6, GRPEL1, GSK3B, GSN, GSTA4, GSTT1, GUCD1, H1-0, H2AC12, H2AC7, H2BC17, H4C11, H4C8, HADH, HAUS7, HBA1, HBD, HDDC2, HDLBP, HES4, HIP1, HIRA, HLA-DOA, HLA-DPB1, HLA-E, HMGB1, HMGN3, HMHB1, HNRNPAB, HNRNPC, HOXA13, HOXA5, HOXB5, HRAS, HSD11B1, HSP90AA1, HSPA4, HTR1E, HTRA1, ICMT, IDH2, IER5, IFI16, IFITM2, IFITM3, IFRD1, IFT20, IFT57, IGF2, IGL, IHH, IKBKB, IKBKE, IL17RB, IL1R1, IL1RN, IL2, IL2RG, IL5, IL6ST, IMP3, IMPACT, INCA1, INHBB, INSC, IRF9, IRGQ, ISG20, ITFG2, ITGA7, ITGAV, ITGB6, ITIH5, ITM2B, ITPKB, JADE3, JAKMIP2, JAM2, JPT1, JUN, KANK1, KAT6A, KCNJ12, KCNK3, KCNMA1, KCNQ2, KCTD10, KDELR1, KEAP1, KIF11, KIF1B, KIF21A, KIR2DS1, KITLG, KLF7, KLHDC3, KLHL29, KLHL5, KLHL8, KNG1, KPNA6, KRT18, KRT6B, KYNU, LAMC2, LAMTOR3, LATS2, LCK, LCT, LDLRAD4, LDLRAP1, LFNG, LGALS9, LIF, LIME1, LIN7C, LMCD1, LMO1, LOX, LPCAT2, LPCAT4, LPL, LPXN, LRATD2, LRBA, LRP2BP, LRPPRC, LRRC36, LSM2, LSM6, LTBP2, LY86, LYPLA2, LYRM9, MAGI2, MAOA, MAP1LC3B, MAP3K13, MAP3K4, MAP3K9, MAP4, MAP7, MAPK13, MAPKAPK3, MAST4, MCM3AP, MCM5, MCM6, MCOLN1, MDC1, MDN1, MECOM, MED17, MED24, MEF2C, MEGF10, MEGF6, MEIS1, MELK, MEPCE, MFAP1, MFNG, MGAT1, MGAT4C, MGST2, MIF, MIF4GD, MLEC, MMD, MME, MMP14, MNAT1, MPEG1, MPP4, MRPL34, MRPS12, MRPS15, MS4A1, MSC, MSX2, MT-ND4, MT-ND4L, MTF2, MTHFD1, MTMR2, MUC1, MX1, MX2, MYADM, MYDGF, MYL12B, MYL6, MYO18A, MYRF, N4BP1, NAB2, NACA, NCAN, NCAPD2, NCAPH, NCF2, NCLN, NDN, NDRG2, NDUFB4, NEBL, NECAB3, NEIL3, NEO1, NFIB, NFKBIA, NFYA, NHP2, NID1, NID2, NIN, NIT1, NMBR, NME4, NOMO3, NOP16, NOX4, NPC1, NPR2, NPS, NPTX1, NR1I3, NR2F1, NR2F2, NR4A3, NRG3, NRGN, NRK, NSRP1, NTAN1, NTF3, NUF2, NUP37, NUPR1, NUSAP1, OAZ3, ONECUT1, OPTN, OR10T2, OR1L4, OR2T11, OR2T34, ORC4, OSBPL9, P2RX5, P4HA1, PABIR1, PAK6, PAX2, PAX4, PBXIP1, PCBD2, PDCD10, PDCD5, PDCD6, PDE6D, PDGFA, PDGFC, PDIA6, PDLIM1, PDLIM7, PDP1, PEA15, PEAR1, PENK, PER2, PERP, PES1, PFDN6, PFKFB1, PGF, PGM2L1, PGS1, PHACTR4, PHF5A, PHIP, PHKA1, PHLDA1, PI16, PI4KB, PIAS2, PIEZO2, PINK1, PISD, PKD1, PKIA, PKLR, PLAUR, PLEK2, PLEKHA2, PLEKHB2, PLPP1, PML, PNMA1, PNP, PNPLA2, PNRC1, PODXL, POLA2, POLM, POLN, POLR2E, POM121, POP4, POU6F1, PPARA, PPDPF, PPEF1, PPFIA4, PPL, PPP1R3A, PPP1R7, PPP2R2A, PPP3CB, PRB4, PRDM1, PREX1, PRKAA2, PRKACB, PRKAR1A, PRKCA, PRKCB, PRKCD, PRKCE, PRKDC, PRLH, PRMT5, PRRX1, PSD3, PSEN2, PSIP1, PSMA3, PSMA6, PSMB10, PSMB2, PSMB5, PSMB8, PSMC6, PSMD2, PSMG2, PTBP3, PTGER4, PTGFRN, PTK2B, PTN, PTPN13, PTPN20, PTPRF, PTPRO, PXDN, PYCARD, PYY, QSOX1, RAB23, RAB27B, RAB3B, RAB5C, RACK1, RAD23B, RALA, RAP1GAP, RASA1, RBM47, RBM7, RBMXL2, RBPJ, RBX1, RCOR3, RDH14, RELA, RELCH, REPS2, RFX5, RGCC, RHOB, RHOC, RHOQ, RIMKLB, RIOX2, RMDN1, RNASE4, RNASEH2A, RNASEK, RNF141, RNF149, RNF38, RNFT1, RPL15, RPL22, RPS21, RPS27A, RPS3A, RPS4X, RPS5, RRM1, RRM2, RTL8C, RUFY3, S100A10, S100A8, S1PR1, SACK1B, SAMD9, SAMHD1, SAP30, SATB1, SBF1, SCAMP4, SCAP, SCARA5, SCARB2, SCYL2, SDC2, SDHAF4, SDHB, SEC61B, SELENOI, SELENOP, SEMA3C, SEMA5A, SERPINB5, SERPINB7, SERPINE1, SERPINE2, SF3B4, SFRP2, SH2B2, SH3PXD2A, SHANK3, SHB, SHMT1, SIN3A, SIRT1, SIRT2, SKP2, SLBP, SLC11A2, SLC14A1, SLC15A2, SLC16A1, SLC17A5, SLC1A3, SLC25A1, SLC25A21, SLC25A45, SLC29A1, SLC38A2, SLC39A7, SLC46A3, SLC52A3, SLC5A7, SLC6A15, SLC7A1, SLC7A6, SLCO5A1, SLPI, SLX4IP, SMAD6, SMARCA1, SMARCA4, SMG5, SMG7, SMIM15, SNRPA, SNRPA1, SNRPB, SNRPE, SNTN, SNX24, SOCS1, SOD2, SON, SORT1, SOX2, SOX30, SOX8, SPATA33, SPC25, SRD5A1, SRGN, SRPK2, SRPRB, SRSF11, SRSF2, SS18, SSB, SSH1, ST13, ST6GAL1, STARD3, STAT2, STEAP1, STOM, STRADA, STS, STX3, STXBP1, STXBP2, STXBP6, SUCLG2, SVIP, SYNE3, SYTL4, TARBP2, TBCC, TBL1XR1, TBX3, TCEAL9, TFAP2B, TFAP4, TFF3, TFRC, THAP12, THBS2, THOC2, THRB, TIMM13, TIMP2, TIPIN, TK2, TM4SF1, TM7SF2, TMEM106C, TMEM128, TMEM131L, TMEM135, TMEM17, TMEM37, TMEM45A, TNC, TNFAIP2, TNFAIP8, TNFRSF13C, TNFRSF21, TNFRSF9, TNRC6A, TOP1, TP53, TP53I3, TP63, TP73, TPD52L1, TPH1, TRAPPC3L, TRIM13, TRIM17, TRIM6, TRIM62, TRMT11, TSHZ3, TSPAN13, TSPAN32, TTC7B, TTLL1, TUBA8, TUBB2A, TXNIP, UBD, UBE2B, UBE2C, UBE2E1, UBE2M, UBE2W, UBLCP1, UBXN2A, UCK2, UCP2, UGT1A1, UPK3A, UQCRH, USP13, USP5, VAMP1, VCL, VEGFA, VEGFB, VEGFD, VIRMA, VPS28, VPS41, VSIR, WDR13, WT1, WWC2, WWTR1, XAGE3, XCR1, XRCC1, YAF2, YARS1, YWHAB, YWHAH, ZCCHC8, ZFAND2B, ZFP36L1, ZMYM2, ZNF185, ZNF24, ZNF273, ZNF285, ZNF292, ZNF343, ZNF367, ZNF423, ZNF524, ZNF593, ZNF771, ZNF84, ZSCAN26, ZSWIM8

Column: ADVS-8-2101458-s006.xlsx-S_Table_8_1_TCGA-Unnamed_119
Caption: Supporting Table 8.1  Click here for additional data file
Genes (961): ABCC5, ABCC8, ABHD3, ACAA1, ACAD11, ACOT4, ACR, ACSL4, ACSS3, ACTA1, ACTN3, ACVR2A, ADAMTS18, ADAMTS8, ADAP1, ADCY7, ADCY9, ADGRE1, ADH5, ADM, ADRB2, AFP, AHCY, AIFM1, AKAP10, ALCAM, ALDH2, ALPP, AMIGO2, AMY1A, ANGPT4, ANGPTL8, ANKFN1, ANKRD10, ANKS1A, ANO1, ANO9, ANXA3, ANXA7, AOX1, AP1S1, APH1A, APOD, AR, ARFGEF3, ARFRP1, ARG1, ARHGEF7, ARID3A, ARID4A, ARL4C, ARMCX1, ARPC4, ARPC5, ARPP19, ASNS, ASPRV1, ATF7IP2, ATN1, ATP1B1, ATP2B1, ATP6V0E1, ATP6V1B2, ATP6V1F, ATP8A1, ATXN7, AURKA, AUTS2, AVPR1A, AXL, AZI2, B3GAT3, B4GALT6, BAG6, BASP1, BATF2, BAX, BBLN, BBS4, BBX, BCAT1, BCL2, BCL2L1, BDNF, BEND7, BICD1, BIN2, BIRC3, BLNK, BMI1, BMP2, BMP2K, BMP4, BMP7, BNC1, BORA, BRCA1, BTG2, BZW2, C1QTNF12, C1RL, C1orf226, C3AR1, C3orf38, C4BPA, C4BPB, CA1, CA3, CABYR, CACNG5, CACUL1, CADM3, CAMTA1, CAPZB, CASP12, CASP9, CAVIN2, CCAR1, CCDC80, CCDC85C, CCL17, CCN2, CCNA2, CCNB1, CCNB2, CCND3, CCNE1, CCR6, CD200, CD44, CD47, CD52, CD69, CD81, CD9, CDC23, CDC42EP3, CDC42EP5, CDH16, CDH3, CDKN1C, CEBPA, CEBPZ, CELA2A, CELF4, CELSR1, CENPA, CENPL, CEP44, CHAF1A, CHP2, CHPT1, CHRNA1, CHRND, CISD1, CISH, CLDN15, CLDN8, CLDND1, CLINT1, CLSPN, CNKSR3, CNNM1, CNOT2, COA1, COBLL1, COL11A1, COL18A1, COL1A2, COL4A4, COL8A1, COPS5, CORO2A, COX17, COX8A, COXFA4, CPD, CPEB4, CPN1, CPQ, CPT2, CREBZF, CSK, CTNNAL1, CTNNB1, CTSF, CTSL, CUL1, CUX1, CX3CL1, CXADR, CXCL14, CYB5A, CYB5B, CYBB, CYC1, CYFIP2, CYP3A5, CYP4F11, CYP4F2, DAB2, DCN, DCP1A, DCTD, DDAH2, DDX18, DDX52, DDX6, DDX60L, DENND1B, DGCR2, DHFR, DHRS2, DHRS3, DHX38, DIO2, DKK3, DLAT, DLGAP5, DMAC2L, DNAAF9, DNAJB11, DNASE1L1, DNM2, DNMT1, DNPH1, DOCK11, DOCK2, DPP3, DPP7, DPY19L3, DTL, DTX1, DTYMK, DUS3L, DUSP1, DUSP7, DVL3, DYNLL1, DYNLL2, DYNLT1, DYNLT5, DYRK2, E2F7, EFEMP1, EGLN3, EGR1, EIF1, EIF3K, ELF1, ENAM, ENSA, EPB41, EPG5, EPHA4, EPS15, ERGIC3, ERI1, ESRP1, ESRRG, ETFBKMT, ETNK1, ETV1, ETV5, EVA1B, EXOSC8, EXT1, EZH2, F2, F7, FAIM2, FAM107A, FAM53C, FBN1, FBXO32, FBXO8, FBXW7, FDFT1, FDPS, FEN1, FGF1, FGF10, FGF5, FGF9, FHDC1, FHOD3, FILIP1, FLNA, FLT3, FOS, FOSL1, FOXC1, FOXN4, FOXP4, FPR3, FRMPD2, FSTL1, FYN, G3BP2, G6PC1, GAL, GALNT2, GALNT3, GAN, GARRE1, GAS2L1, GCG, GHR, GHSR, GINS3, GKAP1, GLCE, GLG1, GLRX, GMPR, GNA13, GNPTG, GOLM1, GOLT1B, GORASP2, GPATCH2L, GPBP1, GPCPD1, GPR160, GPR18, GPR61, GPR68, GPRC5B, GRAP2, GRHL2, GRIA4, GRIN2D, GSDMC, GTF2E2, GTF2H3, GTF3A, GTPBP1, GUSB, H1-2, H2AJ, H2AX, H2BC21, H3C10, H4C2, H4C3, H4C5, HABP2, HDAC5, HDGFL2, HEMK2, HERPUD1, HGF, HHEX, HIC2, HLA-DOA, HMBS, HMMR, HMOX1, HNF4A, HNRNPLL, HOMER1, HP1BP3, HPSE, HR, HRH4, HSD11B1, HSP90AB1, HSPA13, HSPA9, HSPB1, HSPD1, HYCC1, ID1, ID2, IDH1, IDI1, IER5, IFNGR2, IGF2BP2, IGF2BP3, IGF2R, IGFBP3, IGFBP4, IGFBP6, IKZF1, IL10RB, IL13RA1, IL18, IL27RA, IL2RA, IL2RB, IL32, ILF2, ING4, INHBB, INO80B, INPP5A, INSM2, INSR, IQGAP1, IRAG1, IRAK1, IRX3, ISG15, ITGA5, ITGA6, ITGB3, ITGB8, ITGBL1, JAK1, JAM2, JARID2, JMJD1C, JMJD6, JMY, KANK1, KBTBD11, KCNJ10, KCNJ15, KCNJ3, KCNK7, KCNQ1, KDM5B, KHDC4, KIF16B, KIF2C, KIF4A, KLF13, KLF9, KLHL24, KLHL28, KLK7, KMT2E, KNG1, KNL1, KRAS, KRT1, KRT6B, KRT8, L1CAM, LAMB1, LAMC2, LAPTM4B, LAPTM5, LDB2, LDHA, LEF1, LGI3, LGMN, LGR5, LILRA5, LILRB2, LIMA1, LIMK2, LIPT1, LMNA, LMO7, LPAR1, LPIN2, LPP, LRRC37A2, LRRC40, LTB, LTBP3, LTN1, LUM, LY6E, LYN, LYZL4, MAF, MAFF, MAGED2, MAGEH1, MANBA, MANEA, MAOA, MAP2K5, MAP4K4, MAPK6, MAPRE3, MARK2, MASP2, MAT2A, MBD3, MCAM, MDM2, ME2, MEAF6, MECOM, MED12, MED13L, MED20, MED9, MEGF11, MEX3D, MFAP2, MICALL1, MID1, MKI67, MMP12, MMP14, MMP2, MMP3, MNAT1, MNX1, MOB3C, MOG, MORC3, MOXD1, MRPL10, MRPL12, MRPL34, MRPL52, MRPS18A, MRPS21, MRRF, MSX1, MT-ND4L, MT1A, MTFR1, MTMR4, MUC12, MUC4, MX1, MXRA7, MYH11, MYL4, MYO1G, N4BP1, N4BP2L1, NAA11, NAB2, NANOS1, NAP1L1, NAT14, NBPF14, NCAPD3, NCS1, NDC1, NDUFS6, NECAB2, NECTIN2, NEFM, NEIL2, NELFE, NEO1, NEXN, NFATC3, NFE2L1, NFE2L3, NFKBIL1, NGFR, NIBAN1, NID1, NID2, NINJ1, NMI, NMNAT2, NOL4, NOVA1, NPC1, NPC2, NPM1, NR1D2, NR2F1, NR5A2, NRP2, NSA2, NSUN4, NTS, NUBP2, NUP153, NUP37, OBSL1, OLFM1, OPN1SW, OR10J5, OR10X1, OR2T10, OR4C3, OSBPL1A, OSGIN2, OSM, OTUB2, PAFAH1B3, PAK1, PAM, PAPOLA, PAPPA, PBK, PC, PCDHB13, PCDHB4, PCGF3, PCNA, PCNX2, PCSK5, PDCD11, PDCD2L, PDE2A, PDE3B, PDE5A, PDGFB, PDGFRA, PDPR, PDSS1, PDZD2, PECR, PES1, PEX39, PF4V1, PFKFB1, PFKP, PFN2, PGK1, PHC2, PHF21A, PHF5A, PHLDA1, PHYH, PIK3CA, PIK3CG, PIM2, PIP4K2A, PITPNC1, PITX2, PKIG, PLCG1, PLEKHA6, PLK2, PLPP3, PLSCR1, PLXNA2, PLXNB2, PMM1, PMM2, PNISR, PNMT, POLA2, POLD3, POLR2K, POLR3E, POLR3K, PON2, POU4F3, PPAN, PPID, PPP1CC, PPP1R14C, PPP1R3C, PPP3CA, PQBP1, PRICKLE1, PRKCA, PRKCD, PRRC1, PRTN3, PSCA, PSMA3, PSMA4, PSMB6, PSMB7, PSMB9, PSMC3IP, PSMD1, PSME4, PSMF1, PTBP3, PTGER2, PTGS1, PTK2B, PTP4A1, PTPDC1, PTPN14, PTX3, PUDP, PUM1, R3HDM4, RAB15, RAB27B, RAB31, RAB3C, RAB42, RAD23B, RAD51, RAD51C, RAD54B, RAI2, RALB, RALBP1, RALGAPA1, RALGAPA2, RAN, RANBP1, RANBP2, RARA, RASA1, RBM39, RBM47, RBP4, RCHY1, RDH10, RDH11, REN, RERE, RET, RETREG1, REV3L, RFWD3, RGCC, RGS17, RGS21, RHOH, RHOU, RIN3, RING1, RIT1, RLN2, RNASE4, RND1, RNF138, RNF182, RO60, RPA1, RPE, RPL12, RPL30, RPP14, RPP38, RPRD2, RPS11, RPS23, RPS28, RPS3, RPS4Y1, RPS6, RPS6KA2, RPS6KA6, RPS6KB2, RPUSD2, RRM2, RRP1B, RRP9, RRS1, RSPO1, RSRP1, RTCA, RTP4, RUNX2, S100A1, S100A2, S100A4, S100A8, S100PBP, SAMSN1, SASS6, SCD, SCHIP1, SCNN1A, SDHC, SEC14L1, SEC24D, SELENOP, SELP, SEMA3B, SEMA6A, SEMA6D, SERP1, SERPINA1, SERPINA5, SERPING1, SETD1A, SGCD, SH2B1, SH3BP4, SH3BP5, SH3GL3, SH3GLB1, SH3KBP1, SH3RF1, SHC1, SHPRH, SIKE1, SIN3A, SKIL, SLC14A1, SLC15A1, SLC1A4, SLC22A4, SLC25A44, SLC29A3, SLC2A1, SLC2A3, SLC33A1, SLC35B1, SLC37A4, SLC39A6, SLC47A1, SLC48A1, SLC4A10, SLC61A1, SLC66A3, SLC6A8, SLC7A11, SLC9A5, SLF1, SMAD3, SMCO4, SMOX, SNCA, SNED1, SNRK, SNRPA1, SNX10, SNX2, SNX25, SOCS2, SOCS3, SOD2, SON, SOX2, SOX9, SPATA33, SPEG, SPRR1A, SPTSSB, SQSTM1, SRGN, SRI, SRPK2, SRSF7, SRSF9, SSB, ST3GAL2, ST6GALNAC3, ST7, STAG2, STAR, STARD5, STARD8, STAT2, STAT4, STK25, STS, STX12, STXBP4, SWAP70, SYNE3, SYT11, SYTL2, SYVN1, TACR3, TAF4B, TAF8, TARBP1, TARS1, TAS1R1, TBC1D31, TBCA, TBCB, TCF4, TCFL5, TCTA, TDG, TES, TEX47, TFAP2A, TFF3, THBS3, TIMM10, TIMP2, TIMP3, TLCD1, TLE3, TM4SF1, TM4SF20, TMBIM6, TMEM115, TMEM131, TMEM154, TMEM40, TMEM42, TMEM70, TNC, TNFAIP2, TNFRSF10C, TNFRSF1B, TNFRSF9, TOB1, TOP2A, TP53TG5, TP63, TPM3, TPR, TRADD, TRAF5, TRAPPC11, TRIM27, TRIM32, TRIOBP, TRIP10, TSC1, TSHB, TSHR, TSPYL1, TSR2, TUBB, TUBB4B, TWF2, TXNIP, TXNL1, TYSND1, U2AF1, UBA52, UBE2F, UBL5, UBXN7, UCHL3, UGT1A3, UGT2B4, ULBP2, UNG, UROD, UTP25, VAMP2, VBP1, VCAM1, VCL, VEGFA, VPS37B, VWF, WASHC3, WASHC4, WBP11, WEE1, WRAP73, WWP2, XAF1, XKR4, XPOT, XRCC4, YAF2, YIF1B, YWHAZ, ZBTB20, ZBTB7A, ZCRB1, ZDHHC20, ZFAND5, ZFTRAF1, ZIM2, ZMYM1, ZMYM2, ZNF174, ZNF304, ZNF385B, ZNF394, ZNF426, ZNF544, ZNF629, ZYX

Column: ADVS-8-2101458-s006.xlsx-S_Table_8_1_TCGA-Unnamed_120
Caption: Supporting Table 8.1  Click here for additional data file
Genes (943): ABCD2, ABHD2, ABI3BP, ACADVL, ACOT11, ACOT9, ACRV1, ACSL6, ACTR2, ACTR3, ADAM17, ADAM18, ADAMTS5, ADGRG2, ADISSP, AEBP1, AGPAT5, AGTR1, AHCYL1, AKR1C3, AKT1S1, ALAD, ALDH1L2, ALDH3B1, ALDH4A1, ALDH9A1, ALKBH1, AMZ1, AMZ2, ANGPTL2, ANGPTL4, ANKH, ANKRD13A, ANXA4, AP1M2, AP3B2, AP3M2, AP4B1, APCS, APOC3, AQP3, ARHGAP1, ARHGAP11A, ARHGAP27, ARHGAP32, ARHGDIB, ARHGEF26, ARID5B, ARL5B, ARMC9, ARSB, ARSL, ASPM, ASS1, ATL2, ATP2A2, ATP5PB, ATP5PF, ATP6V0A1, ATP6V1E1, ATXN2L, AUNIP, AURKA, AURKC, AVL9, AVPR1B, B2M, B3GNT6, BAD, BASP1, BATF3, BCAT2, BCL2, BCL2L11, BCL6, BCL7B, BCLAF1, BIK, BMP2, BORCS8, BRIP1, BTBD10, BTG1, BTG2, BTN2A1, C1orf21, C1orf226, C6, CABP7, CACNA2D1, CACNA2D3, CALM2, CANT1, CAPN6, CAPN7, CAPZB, CARM1, CASP6, CASP8, CAT, CAV1, CAVIN1, CAVIN2, CBFA2T3, CBLB, CCDC102B, CCKAR, CCL22, CCN2, CCN5, CCNB1, CCND2, CCNG2, CCNH, CD14, CD200, CD226, CD2AP, CD55, CD9, CDC25C, CDC42, CDC6, CDC7, CDH1, CDK1, CDK10, CDK2, CDKN2C, CDKN3, CDR2, CDV3, CEACAM1, CEBPB, CEMIP, CENPC, CENPF, CENPV, CEP20, CEPT1, CER1, CHD2, CHD4, CHI3L1, CHLSN, CHRAC1, CHRM2, CIRBP, CLDN9, CLEC2B, CLIC3, CLTB, CLYBL, CNIH1, CNOT8, CNPY3, COG5, COL4A1, COL5A1, COPB1, COX10, COX6A1, CPT2, CRIP2, CRIPT, CRKL, CRP, CRYAB, CRYL1, CSAD, CSF3, CSPP1, CST4, CTBP2, CTNS, CTSE, CTSO, CXADR, CXCL8, CXCR1, CXCR4, CYP1B1, CYP2W1, CYP3A7, CYP4B1, CYP4F3, DAO, DAP, DAPP1, DCK, DCLK1, DDAH1, DDIT4, DDX52, DEF6, DEK, DENR, DHCR24, DHODH, DHRS3, DHX40, DIDO1, DIO2, DNAJC1, DNAJC10, DNTTIP2, DOCK2, DST, DUSP1, DUSP16, DUSP4, DUSP5, DYNC1I1, DYNC1LI1, DYRK3, EEA1, EFHB, EGFL7, EGLN3, EHBP1, EHD4, EHHADH, EIF1, EIF2B4, EIF2S1, EIF3F, EIF3M, EIF4A1, EIF4B, EIPR1, EMC2, EML4, EMP3, EMX1, ENO1, ENO2, EPB41L1, EPHA1, EPHA4, EPHA7, ERAP1, ERBB2, ERC1, ERCC5, ERICH5, ERP29, ESF1, ESPL1, ESRP1, EVA1B, EVI2B, EXOC2, EXT2, EYA3, F2R, F2RL1, F7, FAABTP, FADS2, FAM149A, FAM168A, FAM219A, FAM43A, FANCD2, FANK1, FARSA, FAT1, FAU, FBLN5, FBN1, FBXL4, FCGR2A, FEZ1, FGF11, FGF5, FGF8, FGFR4, FHIP2A, FHL2, FIGN, FIGNL1, FMO5, FNBP1L, FOXO1, FPR2, FREM1, FRMD5, FSTL1, FXR1, FZD5, FZD6, G3BP2, GAA, GABRR2, GALE, GBE1, GCGR, GCLM, GDE1, GDF5, GDF6, GET1, GIMAP5, GINS1, GIPC1, GJA1, GLRB, GLYATL2, GNPTAB, GPX1, GRIK1, GRIN3A, GSE1, GSK3A, GSK3B, GSPT1, GSTA2, GSTM4, GYG1, H2AC13, H2AZ1, H2BC21, H3C13, H3C15, H3C3, H4C1, H4C5, H4C8, HAAO, HAO1, HCAR3, HDGF, HEBP1, HEBP2, HELLS, HERPUD1, HEXA, HEXIM1, HJURP, HLA-B, HMGN5, HMMR, HMSD, HNRNPA2B1, HNRNPA3, HNRNPC, HOXC9, HPSE, HRH1, HS2ST1, HSPA5, HSPBP1, HSPG2, HTRA1, ICOSLG, ID2, ID3, ID4, IDE, IFIT3, IFITM1, IFNGR1, IFT70A, IGFBP2, IGFBP7, IGL, IGLL1, IKZF3, IL17A, IL18, IL2RA, IL2RB, IL33, IL6ST, ILDR1, IMP4, IMPA2, IMPDH1, INA, INAVA, INCENP, ING4, INPP5D, IRAK2, IRF2BPL, IRF4, ITGA3, ITGB1, ITGB2, ITIH5, JAG2, JAM2, JOSD1, KCNG4, KCNJ16, KCNRG, KDM2B, KIF11, KIF20A, KIF23, KIF26A, KIF6, KIR2DL2, KL, KLF5, KLF6, KLHL15, KRT15, KRT19, KRT7, KRT8, LAIR1, LAMA3, LAMB1, LAMP2, LAS1L, LCMT1, LDHC, LIG1, LONRF2, LPAR4, LPL, LRIG1, LRP6, LRRC75A, LSP1, LTF, LYZ, MAD2L1, MAGT1, MAL2, MALT1, MAN1C1, MANF, MAP2K7, MAP3K9, MAP4, MAPK11, MAPRE1, MARK4, MAT1A, MBNL1, MBP, MBTPS2, MCM10, MCM4, MCM5, MCM6, MCTS1, ME1, MED1, MEF2D, MEIG1, METTL26, MEX3C, MFAP3, MFSD6, MGP, MINDY2, MIS12, MKI67, MKNK2, MLH1, MLXIPL, MMP1, MMP14, MMP3, MMP7, MPC1, MRPL3, MRPS12, MRPS22, MRTFB, MS4A2, MS4A4A, MSL3, MT-ND2, MT1HL1, MT3, MTNR1A, MTX2, MUC13, MUC20, MUS81, MYC, MYL5, MYL6, MYO5A, MYO6, NAA25, NAALAD2, NACAD, NAMPT, NASP, NAV1, NAXE, NBL1, NCAPG2, NCLN, NCOA6, NDUFA12, NDUFS2, NEFH, NEK7, NELL1, NFKBIA, NHP2, NIPSNAP2, NIPSNAP3B, NKAIN1, NKX2-8, NME1, NME6, NMT2, NOA1, NOLC1, NOP16, NPDC1, NPSR1, NPTXR, NRAS, NRG1, NRG2, NRN1, NRP1, NSF, NTRK2, NTSR1, NUDCD3, NUP50, OGFRL1, OLFML1, OLFML2A, OLR1, OR10Z1, OR2B11, OR2C1, OR2F1, OR2T8, OR4F16, OR4S1, ORAI2, OSBPL10, OTUD1, P2RX5, PABPC1, PALM2AKAP2, PARVG, PATJ, PCGF1, PCNA, PDE1A, PDE8B, PDGFB, PDIA3, PDIA4, PDPK1, PDSS1, PELI1, PELI2, PEX3, PGAP6, PGK1, PGRMC2, PHC2, PHF2, PHIP, PHLDB2, PHOX2A, PIDD1, PIGZ, PIK3C2A, PIKFYVE, PIPOX, PITPNB, PITX2, PKP2, PLA2G1B, PLA2G4A, PLAG1, PLAU, PLAUR, PLBD1, PLCB1, PLCE1, PLCG2, PLCH1, PLCXD1, PLXNB2, PMM2, POLD4, POLE, POLR1B, POLR2B, POLR2F, POLR2K, POMGNT2, PPARG, PPBP, PPEF2, PPFIBP1, PPIAL4A, PPIC, PPIF, PPM1B, PPP1R3C, PPP2R2B, PPP2R5A, PPP6R3, PRDM14, PRDX1, PREX1, PRIM2, PRKAB2, PRKCA, PRKCB, PRKN, PRODH, PROSER1, PRPF4, PRPS2, PRR11, PRRC2C, PRRG2, PRRX1, PSMA1, PSMA6, PSMA7, PSMB10, PSMB7, PSMD2, PSMD3, PTBP1, PTF1A, PTGES2, PTGFRN, PTGS1, PTK7, PTPN11, PTPRK, PTPRM, PTS, PUM2, PYCR3, QDPR, QSER1, RAB1A, RAB5C, RABIF, RAD23A, RAD51, RAD51AP1, RALGDS, RAP1A, RAP1GAP, RAP1GAP2, RBM25, RBM42, RBM5, RBM8A, RBMS1, RCBTB2, RECK, RECQL4, RELA, RELN, RENBP, RGS10, RGS13, RHOA, RHOG, RIC8B, RIGI, RIPK4, RNASEL, RNF6, ROCK1, RPGR, RPL12, RPL8, RPRM, RPS10, RPS17, RPS19, RPS21, RPS24, RPS27L, RPS28, RPS29, RPS3, RPS5, RPS6KA3, RPS6KB1, RPS7, RPSA, RRAD, RRM1, RTL8C, RTN4R, RTN4RL1, RUFY1, RXFP3, S100A8, SAMD9L, SAMM50, SAMTOR, SAP30, SAP30L, SARDH, SATB1, SBNO1, SCCPDH, SCD, SCG5, SCT, SDC1, SDF2L1, SEC11C, SEC62, SEMA3F, SENP7, SEPSECS, SERPINB12, SERPINB5, SERPINE1, SERPINF1, SF1, SF3B2, SFTPD, SGK1, SGMS2, SGO2, SH2D4A, SHCBP1, SHISA8, SHPRH, SIK1, SIM2, SIRPB2, SKAP2, SLC12A7, SLC15A1, SLC16A2, SLC16A3, SLC16A5, SLC17A4, SLC25A17, SLC25A4, SLC29A3, SLC2A5, SLC30A1, SLC30A5, SLC34A2, SLC35A3, SLC41A1, SLC45A3, SLC4A1AP, SLC4A7, SLC6A13, SLC7A1, SLFN12L, SLPI, SNCG, SNRPB, SNRPE, SNTG2, SNX1, SOCS1, SOCS2, SOD2, SON, SOS1, SOX2, SOX4, SOX9, SP3, SPAM1, SPARC, SPINK1, SPINK2, SPOP, SPPL3, SPTSSA, SREBF2, SRGN, SRSF1, SRSF10, SRSF4, SSR4, SSX2IP, ST3GAL1, ST3GAL3, ST6GALNAC5, STAB1, STAG1, STAM, STAM2, STAT6, STC2, STK3, STK32C, STK39, STON1, STX3, STYX, SUCLG1, SULF2, SULT1C2, SUMO1, SUV39H2, SVIP, SYN2, TAF3, TAOK1, TAP1, TAPBP, TAX1BP3, TBC1D13, TBL2, TCF7L1, TCF7L2, TCN1, TFAM, TFCP2L1, TFDP1, TFF2, TFR2, TFRC, TGFBI, TGFBR1, THBS1, THBS4, THEM4, THSD4, TIMM44, TINAGL1, TKTL1, TLR1, TM7SF3, TMED3, TMEM116, TMEM178A, TMEM243, TMEM268, TMEM38A, TMEM41B, TMEM50B, TMEM87A, TMEM97, TMPRSS2, TMPRSS6, TMSB10, TMT1A, TMT1B, TMTC2, TNFRSF10B, TNFRSF25, TNFSF14, TNS2, TNS3, TOB1, TOP2B, TP53, TP53I13, TPBG, TPM3, TPPP, TRAM1, TRIB2, TRIM33, TRIM36, TRIM38, TRIM46, TRIM8, TRIT1, TRPS1, TSC1, TSC22D3, TSEN34, TSSK6, TTK, TTN, TTYH1, TUBD1, TUBGCP4, TWF1, TWIST2, TXNIP, TYROBP, TYRP1, UBA52, UBAP2L, UBE2D3, UBE2F, UBE2N, UBL3, UBR1, UCK2, UNG, USP1, USP9X, UTP18, UTP25, VAMP2, VAPA, VAV3, VCAN, VCF1, VDR, VPS37B, VPS37C, VPS41, VRK1, VWA5A, WEE1, WFDC2, WNT10A, WNT4, WWTR1, XDH, XPNPEP2, XRCC5, YBX1, YIPF5, YPEL1, YTHDF3, YWHAG, YWHAZ, ZBED2, ZBTB43, ZBTB6, ZC2HC1A, ZFP28, ZFYVE1, ZNF148, ZNF311, ZNF410, ZNF43, ZNF536, ZNF576, ZNF589, ZSCAN16, ZWINT
